Gene lists read by software from the paper's tables and supplementary files (Rummagene). Names were converted to human gene symbols, whatever the organism studied; row order is not kept.

Genes (8): ACP5, MATN4, FBP2, NFATC2, TFRC, ABCC4, PHOSPHO1, CNMD
Column: animals-15-01964.nxml-Table_2-Gene_Name

Paper: PMC12248483
